Paper: PMC10210411 (part 6 of 7)
Gene lists read by software from the paper's tables and supplementary files (Rummagene). Names were converted to human gene symbols, whatever the organism studied; row order is not kept.

Column: 13058_2023_1627_MOESM5_ESM.xlsx-Triple-Negative_Stage_IV-ensembl_gene
Genes (2256): AAAS, AAGAB, AANAT, ABCA12, ABCA4, ABCA5, ABCA7, ABCB5, ABCB7, ABHD17C, ABLIM2, ABRA, ABRAXAS2, ABTB1, ACAD8, ACAP3, ACBD7, ACCS, ACE, ACHE, ACOT11, ACP5, ACR, ACRBP, ACSL3, ACSM4, ACSS2, ACTC1, ACTR3C, ACVR1, ADA2, ADAM21, ADAM22, ADAM28, ADAMDEC1, ADAMTS10, ADAMTS18, ADAP2, ADARB2, ADCK5, ADCY1, ADGB, ADGRA3, ADGRE1, ADGRE3, ADGRF3, ADGRG3, ADGRV1, ADIPOQ, ADIRF, ADRA2C, ADSS1, AGAP9, AGER, AGR3, AGTPBP1, AIF1, AIFM2, AK4, AK5, AKAP1, AKAP17A, AKAP19, AKAP5, AKR1B10, AKR1B15, AKR1C3, AKR1C4, AKR1E2, AKT3, ALAS2, ALDH3A1, ALDH3B1, ALDH7A1, ALG1L2, ALG5, ALG9, ALKAL2, ALKBH3, ALOX12, ALOXE3, ALPK1, ALPL, ALPP, ALS2, ALS2CL, ALX4, AMACR, AMH, AMIGO2, AMTN, AMY1A, ANAPC13, ANGPT1, ANGPTL4, ANK1, ANKFN1, ANKLE1, ANKRD1, ANKRD13D, ANKRD16, ANKRD2, ANKRD23, ANKRD30A, ANKRD30B, ANKRD35, ANKRD39, ANKRD53, ANKRD65, ANKRD7, ANO5, ANO7, AP1G2, AP3S1, AP5B1, APIP, APLN, APOBEC2, APOBEC3A, APOL4, APOOL, APPBP2, APRT, AQP3, AQP4, AQP6, ARC, ARHGAP15, ARHGAP27, ARHGAP28, ARHGAP32, ARHGAP9, ARHGEF1, ARID3A, ARID3B, ARK2C, ARL15, ARL4C, ARMC12, ARMCX2, ARSD, ARSF, ARSG, ARV1, ASB2, ASCL5, ASIC1, ASIC3, ASIC4, ASPA, ASS1, ASXL3, ATE1, ATF6B, ATG14, ATG16L2, ATG4A, ATL3, ATM, ATOX1, ATP10B, ATP1A4, ATP1B3, ATP2A1, ATP2C2, ATP5MGL, ATP5PD, ATP6V0D2, ATP6V1A, ATP7B, ATP8A2, ATP8B4, ATRX, ATXN7, AZIN1, AZIN2, AZU1, B3GAT1, B4GALT3, B4GALT6, BAIAP2L2, BARHL1, BAZ2A, BAZ2B, BBOF1, BCAR3, BCAT1, BCL2L13, BCL9, BCLAF3, BCORL1, BDKRB1, BDNF, BEGAIN, BEND3, BEND5, BET1, BEX1, BGLAP, BHMT, BIRC7, BLID, BLTP3A, BMP2K, BMP3, BMP5, BMP6, BMX, BNC1, BPI, BPIFB1, BRD1, BRD2, BRPF1, BSCL2, BTF3, BTK, BTN1A1, BTN3A2, BTNL8, C11orf21, C11orf91, C12orf75, C14orf39, C14orf93, C16orf54, C17orf67, C19orf12, C19orf38, C19orf67, C1D, C1QA, C1QL1, C1QL3, C1QTNF2, C1QTNF3, C1QTNF7, C1QTNF9B, C1orf105, C1orf115, C1orf54, C21orf58, C3AR1, C4A, C4B, C4orf36, C5AR2, C5orf34, C6orf136, C6orf52, C8orf82, CA11, CA12, CA2, CA6, CABP4, CABP7, CACNA1F, CACNB2, CACNB4, CACNG8, CADPS2, CALB1, CAMK4, CAMKK1, CAMP, CAMTA2, CAPN13, CAPN14, CAPN8, CAPN9, CAPNS2, CAPS, CARMIL2, CARMIL3, CASP10, CASP3, CASQ1, CATSPER2, CATSPER3, CATSPERB, CATSPERE, CATSPERH, CBFA2T3, CBLN4, CBX4, CBX7, CCDC122, CCDC125, CCDC141, CCDC144A, CCDC157, CCDC181, CCDC183, CCDC3, CCDC71L, CCDC87, CCDC88A, CCDC88B, CCER2, CCIN, CCL27, CCL28, CCN1, CCN3, CCND1, CCNJL, CCR1, CCR2, CCR4, CCR5, CCR6, CCSER1, CD14, CD163, CD177, CD180, CD1E, CD207, CD226, CD28, CD300LF, CD33, CD36, CD38, CD4, CD40LG, CD44, CD70, CD79A, CD79B, CD83, CD84, CD86, CDA, CDC14A, CDC14B, CDC42EP2, CDC50B, CDH15, CDH20, CDH23, CDH26, CDH4, CDH8, CDHR1, CDHR3, CDHR4, CDK10, CDKAL1, CDNF, CDPF1, CDSN, CEACAM21, CEACAM5, CEACAM6, CEACAM8, CEL, CELF3, CELF4, CELSR3, CENPP, CENPS-CORT, CENPT, CENPU, CEP57, CES1, CFAP251, CFAP276, CFAP410, CFAP43, CFAP44, CFAP46, CFAP65, CFAP70, CFB, CFD, CFP, CFTR, CGB5, CH25H, CHAD, CHD2, CHDH, CHGB, CHI3L2, CHIT1, CHKB, CHMP6, CHORDC1, CHRDL2, CHRNA3, CHRNA6, CHRNB4, CHRND, CHRNG, CHST2, CHST5, CHURC1, CIBAR1, CIDEA, CIDEC, CIITA, CIMAP1B, CLASP2, CLCA2, CLCA4, CLCN1, CLCNKB, CLDN11, CLDN14, CLDN16, CLDN24, CLDN8, CLDN9, CLDND2, CLEC12A, CLEC18C, CLEC3B, CLEC4A, CLEC5A, CLGN, CLIC3, CLMB, CLNK, CLPP, CLTRN, CLUL1, CMTM6, CNBP, CNDP1, CNGB1, CNGB3, CNN1, CNOT6L, CNPY3, CNTN2, CNTN6, COA4, COA5, COG4, COL11A2, COL13A1, COL14A1, COL17A1, COL19A1, COL21A1, COL25A1, COL28A1, COL4A5, COL7A1, COLQ, COPRS, COPS6, COQ10A, CORO2B, COX16, COX7A1, COX7B, COX7C, COXFA4L2, COXFA4L3, CPA6, CPB1, CPLANE1, CPLX3, CPNE2, CPNE5, CPXM2, CR2, CRB1, CREB3, CREB3L4, CREBL2, CRHR2, CRISP3, CRLF1, CRMP1, CRTAP, CRTC2, CRTC3, CRYBB1, CRYBB3, CRYM, CSE1L, CSF1R, CSF2RA, CSF3R, CSMD2, CSMD3, CSNK1E, CSRNP1, CSRP3, CST1, CST2, CSTF2T, CTAGE6, CTRL, CTSB, CTSE, CTSG, CTSL, CTSW, CTTNBP2, CUBN, CXCL13, CXCL3, CXCL5, CXCL8, CXCR2, CXXC4, CXorf65, CYB5R1, CYBB, CYLD, CYP27B1, CYP2A7, CYP2C18, CYP3A43, CYP4A22, CZIB, D2HGDH, DAAM1, DAP3, DAPL1, DCAF8, DCD, DCDC2, DCLRE1C, DCTN5, DCX, DDAH2, DDC, DDIT4L, DDX55, DDX6, DEDD, DEFA1, DEGS1, DENND2A, DENND5B, DENND6B, DGKB, DHRS4, DHX16, DHX34, DHX58, DIO2, DIP2A, DIPK1A, DISP3, DLG2, DLG5, DLL1, DLX1, DLX2, DMBT1, DMBX1, DNAAF1, DNAAF2, DNAH11, DNAH12, DNAH3, DNAH5, DNAH7, DNAJB9, DNASE1L1, DNASE2B, DOCK10, DOK3, DPEP2, DPY19L2, DRAM1, DRC11, DRC5, DRD4, DSC1, DSEL, DTWD1, DUOX2, DUS3L, DUSP15, DUSP22, DUSP28, DUSP4, DUSP5, DUT, DYNC1I1, DYNC2I1, DYNLL1, DYNLT5, DYSF, EAF2, EBF3, ECEL1, EDEM1, EDNRB, EED, EFCAB10, EFCAB14, EFCAB5, EGLN2, EGLN3, EHD1, EHMT1, EHMT2, EI24, EID1, EID3, EIF3CL, ELFN2, ELL3, ELMOD1, ELP6, EMILIN2, EMILIN3, EMP2, EMX2, ENAM, ENDOD1, ENDOU, ENGASE, ENPP1, ENPP3, ENPP5, ENTPD6, EPB41, EPB41L3, EPB42, EPC1, EPHB6, EPHX3, EPS8L3, ERICH1, ERICH3, ERO1B, ERVFRD-1, ESD, ESR1, ESYT3, EVPLL, EWSR1, EXD3, EXOC6B, EXOSC6, EXPH5, EXT2, EYA1, EYA2, EYA4, F3, FAABTP, FABP2, FADD, FADS6, FAIM, FAIM2, FAM110B, FAM114A2, FAM13C, FAM151A, FAM153A, FAM168A, FAM169A, FAM174A, FAM178B, FAM181B, FAM186A, FAM194C, FAM209A, FAM209B, FAM53A, FAM53B, FAM76B, FAM86B1, FAM90A1, FARP1, FAT3, FBH1, FBRSL1, FBXL13, FBXL8, FBXO2, FCER1G, FCGR1A, FCHSD2, FCRL5, FCRLB, FDXACB1, FDXR, FES, FEZ1, FGD3, FGD4, FGF12, FGF14, FGF17, FGF9, FGFBP2, FGFRL1, FGR, FHAD1, FHDC1, FHL1, FIBCD1, FJX1, FKBP11, FKBP1A, FKBP2, FKBP3, FLCN, FLNC, FLT3, FLVCR2, FMC1, FMN2, FNBP1L, FOLR2, FOXC2, FOXD1, FOXD4L5, FOXF1, FOXI2, FOXS1, FPR1, FPR2, FPR3, FRAT1, FRAT2, FRMD5, FRMD7, FRMPD4, FSCN1, FSIP1, FSIP2, FSTL4, FTO, FUNDC1, FURIN, FUT7, FZD1, G3BP1, G3BP2, GABBR1, GABPB2, GABRR2, GAD1, GAL, GALNT15, GALNT17, GALNT5, GALNT8, GAP43, GAS2, GATA3, GATB, GBA3, GBX1, GDA, GDPD2, GFAP, GFOD1, GGTLC2, GIGYF2, GJB6, GLA, GLDN, GLIPR2, GLP1R, GLS2, GLYATL2, GLYCTK, GMEB1, GNAI2, GNAL, GNG12, GNPDA1, GNPTAB, GOLGA6A, GOLGA6C, GOLGA6L4, GOLGA6L9, GOLGA8A, GOLGA8B, GOLGA8M, GOLGA8S, GP1BA, GPANK1, GPAT2, GPAT4, GPATCH8, GPC3, GPD1, GPD1L, GPD2, GPM6A, GPM6B, GPR137, GPR137B, GPR143, GPR155, GPR171, GPR174, GPR18, GPR183, GPR20, GPR39, GPR52, GPR65, GPR85, GPRC5D, GPRIN3, GPX3, GRB2, GRB7, GRIA3, GRID1, GRIK1, GRIN2B, GRIN3A, GRIN3B, GRIP1, GRIPAP1, GRK2, GRPR, GSDMB, GSDMC, GSE1, GSTA2, GSTM1, GSTM5, GSTO1, GSTT2, GSTT2B, GTF2F1, GTPBP1, GTSF1, GUK1, GUSB, GZMM, H1-6, H2AC20, H2AZ2, H3-3A, HABP4, HAGHL, HAND2, HAP1, HAPLN3, HAUS1, HAVCR2, HBG2, HBS1L, HCN2, HDAC1, HDAC4, HDDC2, HECTD2, HEPACAM, HEPACAM2, HERPUD1, HEY1, HGD, HHEX, HHIP, HIBADH, HIBCH, HINT3, HIPK4, HLA-DMA, HLA-DPB1, HLA-DRA, HMCN2, HMGN4, HMOX1, HNRNPA3, HNRNPDL, HNRNPK, HOGA1, HOOK3, HOXB6, HOXB8, HOXD13, HPCA, HPDL, HPR, HRNR, HS2ST1, HS3ST3B1, HSD11B1, HSPA1A, HTR3E, HTR7, HUWE1, HYI, IBSP, ICAM2, ICAM3, ICMT, ID3, IDI2, IFFO2, IFIT1B, IFITM2, IFITM5, IFNAR1, IFNG, IFT122, IFT70A, IFT70B, IGFALS, IGFLR1, IGHMBP2, IGLL5, IGSF1, IGSF11, IGSF21, IGSF8, IKZF1, IL10RB, IL17B, IL17RB, IL1A, IL1B, IL1RAPL2, IL20RA, IL23R, IL27, IL33R, IL37, IL3RA, ING1, INHA, INO80D, INSC, INSL3, INSYN1, INTS14, IP6K1, IQSEC1, IQSEC2, IRAG1, IRF5, IRS1, IRX2, ITGA2, ITGA2B, ITGA3, ITGA4, ITGB4, ITGB7, ITM2C, IZUMO1, IZUMO4, JAG1, JAKMIP2, JAML, JMJD7, JMJD7-PLA2G4B, KAT6B, KBTBD2, KBTBD8, KCNA1, KCNA3, KCNA5, KCNC1, KCNC3, KCNC4, KCND1, KCNE1, KCNF1, KCNH1, KCNH2, KCNJ15, KCNJ8, KCNK1, KCNK17, KCNMB2, KCNQ4, KCNQ5, KCNS1, KCNT1, KCTD16, KCTD2, KCTD20, KDM4C, KDM6B, KHDC4, KHDRBS2, KIAA1614, KIF4B, KIF5A, KIN, KLF1, KLF11, KLHDC2, KLHDC4, KLHDC7B, KLHDC9, KLHL31, KLHL33, KLHL35, KLHL4, KLHL41, KLHL5, KLK13, KLRB1, KLRC1, KLRC3, KLRC4, KPNA6, KRABD1, KRABD4, KREMEN1, KRT2, KRT40, KRT79, KRT85, KRTAP5-7, KSR1, KY, L3HYPDH, LAIR1, LAMA5, LAMP3, LAPTM5, LARGE1, LARP4B, LARS2, LAX1, LCMT1, LCMT2, LCN10, LCN12, LCT, LCTL, LDB1, LDB3, LDHC, LEFTY1, LEFTY2, LENG8, LEP, LGALS12, LGALS3BP, LGI4, LGMN, LGR5, LHCGR, LHX2, LHX6, LILRA5, LILRB3, LINGO2, LINGO3, LINGO4, LIPT1, LIX1, LMAN1L, LMAN2L, LMOD2, LMTK1, LOXL4, LPAR1, LPCAT1, LPO, LRATD1, LRFN5, LRP12, LRP2, LRRC14B, LRRC20, LRRC26, LRRC36, LRRC37A, LRRC37A3, LRRC39, LRRC55, LRRC7, LRRC71, LRRC75A, LRRIQ3, LRRN4, LRRN4CL, LSAMP, LSM10, LTB, LTBP1, LTO1, LUZP2, LY6D, LY86, LY96, LYVE1, LZIC, LZTFL1, MAB21L2, MAB21L3, MACIR, MAFF, MAFG, MAFK, MAGEA10, MAGEL2, MAGT1, MALRD1, MAMDC2, MAMDC4, MAMLD1, MAN2A2, MAP3K11, MAP3K15, MAP3K7CL, MAP6, MAP7, MAPDA, MAPK7, MAPRE1, MAPRE2, MARCHF1, MARCO, MASTL, MATN1, MAVS, MBOAT7, MCAT, MCC, MCEMP1, MCM8, MCTS1, MCU, MDGA1, MDM4, MED17, MED25, MED28, MEFV, MEGF9, MEIOB, MEOX2, MESP1, METAP1D, METTL1, METTL15, MFGE8, MFNG, MICAL3, MICALL2, MICOS10, MID1, MIOS, MIPEP, MKNK2, MKX, MLC1, MLLT10, MMADHC, MMEL1, MMP10, MMP13, MMP16, MMP21, MMP25, MMP27, MMP8, MMP9, MMRN2, MNDA, MOB1A, MON1A, MOXD1, MPIG6B, MPO, MPP1, MPP3, MPP7, MPPED2, MPRIP, MRAP2, MRGPRF, MRNIP, MROH5, MROH7, MRPL22, MRPL35, MRPL49, MRPL53, MRPS27, MRPS5, MSLN, MSTN, MT1A, MTARC1, MTARC2, MTCH2, MTERF4, MTMR3, MTMR6, MTMR8, MUC19, MUC2, MUC20, MUC6, MUSTN1, MUTYH, MXD1, MXRA7, MYBPC3, MYBPH, MYCBPAP, MYH1, MYH13, MYH2, MYH6, MYH8, MYL11, MYL3, MYL4, MYLIP, MYLK2, MYLK3, MYO15A, MYO16, MYO1A, MYO1F, MYO7A, MYO7B, MYOM2, MYOT, MYRFL, MYT1, MZB1, MZT2A, NAA30, NAIP, NAP1L3, NAPG, NAPRT, NARS1, NAT1, NBEAL2, NCKAP1L, NCOR2, NDNF, NDP, NDRG1, NDUFA1, NDUFS8, NEB, NECTIN1, NEIL2, NFAM1, NFIA, NFIC, NFKBIA, NFKBID, NGRN, NIF3L1, NIM1K, NINJ2, NISCH, NKAIN2, NKAPL, NKD2, NKX2-2, NLRP12, NLRP14, NLRP3, NLRP6, NLRX1, NME4, NMU, NNAT, NOA1, NOCT, NOMO3, NOS1, NOSTRIN, NOTCH4, NOTUM, NPAS2, NPHP3, NPHS1, NPIPA2, NPIPA3, NPIPA5, NPIPB15, NPIPB8, NPPA, NPTX1, NPY4R, NQO1, NR1H2, NR2E1, NR4A3, NRAP, NRARP, NRGN, NRROS, NRXN1, NRXN2, NSMCE4A, NT5DC1, NT5DC3, NTNG1, NTNG2, NTRK2, NTSR1, NUDT14, NUDT22, NUDT4, NUDT6, NUDT8, NUP210, NUP35, NUP62CL, NUP85, NUTM2A, NUTM2E, NUTM2F, NUTM2G, NVL, NXF3, NXPE1, NYAP2, OBSCN, ODAD2, OGN, OGT, OLAH, OLFML2A, OR13J1, OR2AE1, OR2D2, OR3A2, OR4F21, OR51E1, OR51E2, OR56A3, OR5P2, ORMDL3, OSBPL11, OSBPL3, OSM, OTOA, OTOF, OTULINL, OTX1, OVCH1, OVCH2, P2RX7, P2RY10, P2RY13, PAAF1, PABPC1L, PABPC4, PADI4, PAG1, PAGE2B, PAK5, PALS1, PAMR1, PAPPA, PAQR8, PARD3B, PARG, PARK7, PARP10, PARP3, PAX1, PBX2, PCCA, PCDH10, PCDH15, PCDHB7, PCDHGB7, PCNT, PCP4, PCSK1N, PCSK5, PCYOX1, PDCD6, PDE11A, PDE5A, PDE6A, PDE6C, PDE8B, PDHA1, PDHX, PDIA2, PDPN, PDZD11, PDZRN3, PEAK3, PEBP4, PELI2, PELI3, PENK, PEX7, PF4, PGA4, PGBD5, PGC, PGGT1B, PGM2, PHACTR3, PHC2, PHC3, PHEX, PHF3, PHKA2, PI15, PI4K2B, PIANP, PIGH, PIGR, PIGY, PIGZ, PIK3CG, PIK3IP1, PILRA, PIM2, PIM3, PISD, PITX2, PIWIL2, PKDREJ, PKIB, PKNOX2, PLA2G10, PLA2G15, PLA2G3, PLA2G4C, PLA2G4D, PLA2G5, PLA2G6, PLAG1, PLAT, PLB1, PLCB3, PLCH2, PLCL1, PLD4, PLEK2, PLEKHA3, PLEKHB1, PLEKHF1, PLEKHG1, PLEKHG3, PLEKHH1, PLGLB1, PLIN1, PLIN4, PLIN5, PLK2, PLN, PLS3, PLTP, PLXNA2, PLXNA3, PM20D1, PMP22, PNCK, PNISR, PNPLA1, PNPLA4, PNRC2, POFUT1, POLA2, POLD3, POLR1A, POLR3C, POMP, PON2, POP4, POPDC1, POTEG, POTEM, POU2AF1, POU2AF3, POU2F3, PPBP, PPCS, PPEF1, PPEF2, PPFIA1, PPIL3, PPIP5K1, PPIP5K2, PPM1N, PPOX, PPP1CC, PPP1R13L, PPP1R15A, PPP1R16B, PPP1R1A, PPP1R27, PPP1R42, PPP1R8, PPP2CA, PPP2R3B, PPP6C, PPT2, PQBP1, PRB1, PRDM1, PRDM16, PRDM5, PREP, PRG2, PRKAG1, PRKCA, PRKCG, PRKCI, PRKRA, PROB1, PRODH, PRPF18, PRPF38B, PRPF4, PRPH2, PRPSAP1, PRR3, PRR4, PRRC2A, PRRG4, PRRT4, PRRX1, PRSS35, PRXL2C, PSAPL1, PSD, PSD2, PSG4, PSMA2, PSMA6, PSMB7, PSMC3, PSMD10, PSMD13, PSMD5, PSPH, PTBP3, PTCH2, PTGDR2, PTGER1, PTGER4, PTGES, PTGFR, PTH1R, PTK6, PTP4A3, PTPN22, PTPRA, PTPRD, PTPRN2, PTPRO, PTPRR, PTPRS, PTX3, PWWP2B, PXMP4, PYGM, QARS1, QNG1, QPCT, R3HDM4, RAB14, RAB15, RAB1B, RAB22A, RAB24, RAB33A, RAB37, RAB39B, RAB40AL, RAD17, RAD51C, RAD54L2, RADIL, RAET1L, RALA, RALYL, RANBP10, RANBP17, RAPGEF1, RAPGEF2, RAPGEFL1, RAPSN, RARB, RASA2, RASA3, RASA4, RASA4B, RASGRP3, RASGRP4, RASL10A, RASL11A, RASL12, RASSF4, RASSF8, RBCK1, RBM14, RBM17, RBM4, RBM44, RBM4B, RBP2, RBPJ, RC3H1, RCAN3, RCCD1, RDX, REC8, RECQL, RELN, RELT, REM2, REXO4, RFESD, RFPL1, RFX4, RGMA, RGPD1, RGPD2, RGPD3, RGS1, RGS11, RGS13, RGS17, RGS18, RGS22, RGS6, RHBDL3, RHBG, RHOA, RHOD, RIBC1, RIC1, RIMS1, RIMS3, RIPOR2, RIPPLY3, RLBP1, RLN1, RMDN3, RMI1, RNF103-CHMP3, RNF130, RNF133, RNF148, RNF166, RNF181, RNF5, ROBO2, ROPN1, ROPN1L, RPA1, RPA3, RPL10, RPL10A, RPL14, RPL26L1, RPL9, RPP38, RPS10, RPS10-NUDT3, RPS18, RPS28, RPS4X, RPS8, RPS9, RPSA, RRP12, RRP7A, RSPH6A, RSPH9, RSPO3, RSRP1, RTN1, RTN2, RTN4RL2, RUFY4, RUNDC3A, RXRG, S100A12, S100A2, S100A3, S100A5, S100A7A, S1PR1, S1PR3, S1PR4, SAC3D1, SACK1A, SAMSN1, SATB1, SAXO1, SAXO2, SBF1, SCAMP5, SCARA5, SCCPDH, SCG3, SCGB2A1, SCGB3A2, SCIMP, SCIN, SCMH1, SCN11A, SCN1A, SCN7A, SCRG1, SCRN2, SCRN3, SDCBP2, SDHA, SDHAF4, SDR39U1, SDR42E1, SEC14L5, SEC14L6, SEC23IP, SEC61A2, SEC62, SEL1L3, SELENBP1, SEMA3D, SEMA4B, SEMA6D, SEMA7A, SEPTIN12, SEPTIN6, SERF1B, SERPINA12, SERPINB9, SESN3, SETD1B, SETD6, SETX, SEZ6L, SF3B5, SFSWAP, SFTPA1, SFTPB, SFTPD, SGCG, SGSM2, SGTB, SH2B3, SH2D1B, SH2D4A, SH3BGRL3, SH3BP5L, SH3D19, SHANK2, SHB, SHISA3, SHROOM1, SHROOM2, SIAH1, SIDT2, SIRAL1, SIRAL2, SKIC2, SKIC3, SKOR1, SLAMF6, SLAMF7, SLAMF9, SLC10A1, SLC10A4, SLC12A2, SLC12A7, SLC14A1, SLC16A12, SLC16A14, SLC16A4, SLC16A8, SLC19A1, SLC19A3, SLC1A2, SLC22A23, SLC22A4, SLC22A5, SLC22A9, SLC24A4, SLC25A17, SLC25A19, SLC25A2, SLC25A25, SLC25A28, SLC26A3, SLC26A7, SLC26A8, SLC26A9, SLC2A10, SLC2A12, SLC2A13, SLC2A14, SLC2A4, SLC2A4RG, SLC30A2, SLC30A8, SLC35F3, SLC35F4, SLC35G1, SLC36A1, SLC38A7, SLC39A12, SLC39A4, SLC43A1, SLC45A2, SLC47A2, SLC4A1, SLC4A10, SLC4A1AP, SLC4A4, SLC50A1, SLC51B, SLC52A3, SLC5A4, SLC5A5, SLC5A9, SLC60A2, SLC6A3, SLC7A11, SLC7A2, SLC7A4, SLC7A7, SLC8A1, SLC8A3, SLC9A3, SLC9A9, SLC9B2, SLC9C2, SLFN11, SLFN14, SLIT1, SLITRK6, SMAGP, SMARCD3, SMG6, SMIM10, SMIM12, SMN1, SMN2, SMPD2, SMTNL2, SMYD1, SNAPC4, SNCAIP, SNPH, SNRNP200, SNRNP25, SNTA1, SNX31, SOBP, SOCS2, SOHLH2, SORBS1, SORCS3, SOWAHD, SOX2, SPACA5, SPACA5B, SPATA12, SPATA18, SPATA20, SPATA22, SPATA24, SPATA31C1, SPATC1, SPATC1L, SPCS3, SPDYE2, SPDYE2B, SPEF1, SPEF2, SPIN1, SPIN3, SPMIP4, SPMIP6, SPNS2, SPNS3, SPSB3, SPSB4, SPTB, SPTLC1, SPX, SQSTM1, SRD5A3, SRGAP3, SRGN, SRL, SRMS, SRPK3, SRPX, SRR, SRRM5, SS18L2, SSH3, ST18, ST3GAL6, ST6GALNAC1, ST8SIA1, ST8SIA4, ST8SIA6, STAC3, STAG3, STAP1, STARD4, STC1, STEAP4, STK39, STKLD1, STON1-GTF2A1L, STRA8, STT3A, STX11, STX12, STX5, STXBP5L, STYX, STYXL2, SUCLG1, SULT1C3, SUMO4, SURF2, SUSD2, SUV39H2, SV2B, SYCE3, SYPL2, SYS1, SYT11, SYT14, SYT15, SYT5, SYTL2, SYTL5, TAB3, TACC1, TAF9B, TAS1R3, TAS2R13, TAS2R19, TAS2R20, TAS2R30, TAS2R31, TAS2R41, TAS2R43, TAS2R46, TAS2R50, TAS2R60, TASL, TAT, TBC1D1, TBC1D10C, TBC1D14, TBX10, TCAF2, TCAIM, TCF20, TCF21, TCF25, TCN2, TCP11, TEDDM1, TEF, TEKT3, TENM1, TENM2, TENT5C, TESC, TESMIN, TEX10, TEX55, TF, TFE3, TFEC, TFF3, TGM3, TGM4, THBS3, THBS4, THEMIS, TIMD4, TIMM17B, TIMM21, TIMP4, TLE3, TLR1, TLR6, TLR7, TM4SF20, TM7SF2, TMC2, TMED7, TMEFF2, TMEM100, TMEM123, TMEM127, TMEM135, TMEM141, TMEM145, TMEM14C, TMEM151B, TMEM156, TMEM167A, TMEM169, TMEM170B, TMEM178A, TMEM179B, TMEM187, TMEM218, TMEM223, TMEM232, TMEM236, TMEM243, TMEM248, TMEM255A, TMEM266, TMEM41B, TMEM45B, TMEM60, TMEM86B, TMEM88, TMEM89, TMOD2, TMOD4, TMPRSS9, TMSB15B, TNFAIP8, TNFRSF10C, TNFRSF17, TNFRSF19, TNFSF15, TNFSF9, TNMD, TNNC2, TNNI1, TNNI2, TNNT1, TNNT3, TNPO1, TNRC18, TNRC6B, TOB2, TOGARAM1, TOM1, TOMM34, TOP1MT, TP53BP1, TP53I11, TP53INP1, TP53TG5, TP63, TPBG, TPCN2, TPH1, TPMT, TPP2, TPPP3, TPRG1, TPRN, TPSB2, TPSG1, TRADD, TRAPPC6B, TRARG1, TRAT1, TRDMT1, TREML2, TRIM27, TRIM44, TRIM45, TRIM52, TRIM55, TRIM58, TRIM6, TRIM61, TRIM66, TRIM73, TRIM74, TRIM9, TRIOBP, TRPA1, TRPM2, TRPM4, TRPM5, TRPM6, TRPM8, TRPT1, TRPV1, TRPV3, TRPV4, TRPV6, TSGA10, TSHR, TSLP, TSPAN33, TSPEAR, TSPOAP1, TSSK1B, TTBK1, TTC23L, TTC24, TTC31, TTC38, TTC4, TTC6, TTC9C, TTLL3, TTLL6, TTLL7, TTN, TUB, TUBA3E, TUBA4B, TUBB1, TUBG2, TULP1, TULP2, TUSC1, TUT4, TWF1, TXK, TXNDC11, TXNDC12, UBE2D2, UBE2J1, UBL4A, UBLCP1, UBN2, UBP1, UBR5, UGGT1, UGT1A6, UGT2B15, UGT2B17, ULK4, UMODL1, UNC45A, UNC5A, UNC80, UPF2, UPK1B, UPK2, UQCC3, UQCRFS1, URI1, UROS, USP17L22, USP35, USP6, UTP15, VAMP7, VARS1, VARS2, VCX, VCX3B, VEGFA, VEGFD, VIRMA, VN1R5, VNN2, VPS35L, VPS4B, VSIG4, VSIG8, VSTM2L, VWA2, VWA3B, WAC, WDPCP, WDR37, WDR41, WDR47, WDR82, WFS1, WHR1, WIF1, WNT11, WNT16, WNT3, WNT3A, WNT5A, WT1, XCL1, XDH, XKR4, XRCC1, XRRA1, XXYLT1, YAP1, YIF1A, YIPF5, YOD1, YPEL3, ZBTB24, ZBTB3, ZBTB32, ZBTB39, ZBTB7A, ZC3H12A, ZCCHC14, ZDHHC11, ZDHHC18, ZFYVE19, ZG16B, ZHX2, ZIC2, ZIC5, ZMAT4, ZMIZ1, ZMYND11, ZNF101, ZNF112, ZNF276, ZNF300, ZNF346, ZNF354A, ZNF385B, ZNF474, ZNF48, ZNF491, ZNF503, ZNF514, ZNF518B, ZNF552, ZNF561, ZNF587, ZNF587B, ZNF592, ZNF605, ZNF630, ZNF641, ZNF689, ZNF706, ZNF710, ZNF746, ZNF747, ZNF776, ZNF780A, ZNF787, ZNF83, ZNF835, ZNF839, ZNF850, ZNF862, ZNRD2, ZP1, ZPLD1, ZRSR2, ZW10
